Paper: PMC11167904
Gene lists read by software from the paper's tables and supplementary files (Rummagene). Names were converted to human gene symbols, whatever the organism studied; row order is not kept.

Column: 12964_2024_Article_1705.nxml-Table_1-Target_gene
Genes (5): GAPDH, NANOG, SOX2, POU5F1, PDPN
